Paper: PMC13547161
Source: Rummagene, which extracts columns of genes from supplementary tables. Genes are given as human symbols even where the study used another organism, and not in the table's order.

Column: v1.xml-Table_2-Variables
Genes (16): MMP10 SLC12A3 BPIFB1 CH25H FUT6 CALB2 MUCL1 GALNT5 CEACAM7 TMPRSS11B REG1A CEACAM6 HS3ST3A1 PKP1 KRT16 SPOCD1

Column: v1.xml-Table_4-Variables
Genes (17): CALB2 POTEH FCER2 TMPRSS11E ADRB2 LHX1 DAZ4 SERPINB2 GPR87 SFRP5 CHAC1 MAL PITX1 CPA4 DAZ3 FUT6 FAT2
